Paper: PMC8145402
Gene lists read by software from the paper's tables and supplementary files (Rummagene). Names were converted to human gene symbols, whatever the organism studied; row order is not kept.

Column: foods-10-00952.nxml--Gene_Name
Caption: were different (p < 0.05) in their abundance between the tender and tough groups (**Table 2**)  List of the 34 differential proteins organised by biological family, identified to significantly differ among the two WBSF (tenderness) groupsp-ValueMYOZ3 bBIN1CFL2FHOD1CORO6MYLPFPDLIM7 bTMOD4WDR1ACTBMYL1COL1A1PDLIM3ACTN3 cKLHL41VCLRDXTPI1ALDOCPKMALDOAADSLHSPA8 bHSPD1HSPB1STIP1 b,cPRDX3PARK7LGALS1TRIM72OGN bCAMK2DEIF5AAPOBEC2
Genes (34): ACTB, ACTN3, ADSL, ALDOA, ALDOC, APOBEC2, BIN1, CAMK2D, CFL2, COL1A1, CORO6, EIF5A, FHOD1, HSPA8, HSPB1, HSPD1, KLHL41, LGALS1, MYL1, MYL11, MYOZ3, OGN, PARK7, PDLIM3, PDLIM7, PKM, PRDX3, RDX, STIP1, TMOD4, TPI1, TRIM72, VCL, WDR1
